Paper: PMC12524132
Source: Rummagene, which extracts columns of genes from supplementary tables. Genes are given as human symbols even where the study used another organism, and not in the table's order.

Column: cells-14-01502.nxml-Table_1-Isoform
Genes (5): FABP2 FABP3 FABP5 FABP4 FABP7
